Paper: PMC12325036
Gene lists read by software from the paper's tables and supplementary files (Rummagene). Names were converted to human gene symbols, whatever the organism studied; row order is not kept.

Column: Table_1.docx-0-Gene
Genes (18): ACTB, ADAR, ADCY5, ADD3, ADNP, AGAP1, AHDC1, AIP, ALDH3A2, ALK, ALS2, AMPD2, AP4B1, AP4E1, AP4M1, AP4S1, ARID2, ARX

Column: Table_1.docx-0-Gene_1
Genes (18): BCAP31, BCL11A, CACNA1A, CACNA1D, CAMTA1, CASK, CD99L2, CHD8, COL4A1, COL4A2, CREBBP, CTBP1, CTNNB1, CYP2U1, DCC, DCX, DDC, DDHD2

Column: Table_1.docx-0-Gene_2
Genes (18): ECHS1, ERCC8, EXOSC3, FBXO31, FBXW11, FOXG1, GABRA2, GAD1, GNAO1, GNB1, GP1BA, GP1BB, GPR101, GRIN2B, GSX2, HECW2, HPCA, HPDL

Column: Table_1.docx-0-Gene_3
Genes (18): ITPR1, KANK1, KCNC3, KCNQ2, KDM5C, KDM7A, KIDINS220, KIF1A, KMT2A, KMT2B, L1CAM, MAOB, MAST1, MECP2, MFN2, MINPP1, NAA35, NALCN

Column: Table_1.docx-0-Gene_4
Genes (17): NTN1, OTUD6B, PAK3, PANK2, PCBD1, PCDH12, PCDH19, PCYT2, PIGN, PNP, PROC, PURA, RAD51, RBM10, RFX2, RHOB, RNASEH2A

Column: Table_1.docx-0-Gene_5
Genes (17): SLC2A1, SLC5A6, SLC6A3, SLCO2A1, SMARCB1, SPAST, SPG11, SPR, SPTAN1, STXBP1, SYT1, TAF1, TCF4, TENM1, TNR, TREX1, TUBA1A
